Paper: PMC10902150 (part 1 of 2)
Gene lists read by software from the paper's tables and supplementary files (Rummagene). Names were converted to human gene symbols, whatever the organism studied; row order is not kept.

Column: Table2.docx-0-ACTA2
Genes (28): AIF1, CASP9, CEBPG, CRYAB, CTSC, DNAJA1, FCER2, FNTA, GRPEL1, HNRNPD, HNRNPK, HSP90B1, HSPA1A, HSPA9, HSPE1, MT-ATP6, MYC, NUCLEOLIN, PDIA3, PFDN4, PIK3R4, PPIB, PPIF, PRKCSH, PTGS2, RBM15, SNX9, STIP1

Column: Table4.xlsx-A_RH_vs_Control_3_genes-Gene_id
Genes (1739): AADACL2, AADAT, AAGAB, AAMP, AATF, ABCB6, ABCB9, ABCC3, ABCD3, ABCF3, ABHD15, ABHD16A, ABHD4, ABT1, ACAD10, ACBD5, ACLY, ACMSD, ACO2, ACOD1, ACOT8, ACP6, ACSM3, ACSS3, ACTA2, ACTN2, ACTR5, ACTR8, ACYP2, ADAM23, ADAMTS13, ADAMTS16, ADAMTS6, ADARB1, ADGRD1, ADGRV1, ADK, ADPRM, ADSS2, AGA, AGAP2, AGBL4, AGGF1, AGTRAP, AHCY, AIF1, AIFM3, AIMP2, AK2, AKAP17A, AKR7A2, ALAD, ALDH1L2, ALDH4A1, ALDH5A1, ALDH7A1, ALG12, ALG6, ALKBH1, ALKBH8, ALLC, AMBRA1, AMT, ANAPC1, ANAPC2, ANGEL2, ANK2, ANKLE2, ANKRA2, ANKRD16, ANKRD22, ANKRD49, ANKRD54, ANO10, ANXA7, AOAH, AP1AR, AP2A2, AP4M1, AP5S1, APEX1, APEX2, APH1A, APIP, APLF, APRT, ARF1, ARF6, ARFGAP1, ARHGAP21, ARHGAP45, ARL14EP, ARL3, ARPC2, ARRDC3, ARRDC4, AS3MT, ASAH1, ASB16, ASB3, ASCC2, ASNSD1, ASPH, ATAD3A, ATAD5, ATF3, ATF5, ATG3, ATIC, ATP5F1C, ATP5PB, ATP6V0B, ATP6V0C, ATP6V1A, ATP8A1, ATPAF2, ATRIP, ATRX, ATXN3L, AUH, AVIL, B3GALT6, B3GAT1, B9D2, BABAM1, BABAM2, BAG2, BAMBI, BCAS3, BCAT1, BCKDHA, BCL10, BCL2L1, BCOR, BECN1, BFAR, BIRC2, BLOC1S1, BLOC1S2, BLOC1S4, BLTP3B, BLVRB, BNIP1, BNIP3, BOLA1, BPI, BRCC3, BRD3, BRD8, BRF1, BRIX1, BRMS1L, BRSK1, BTBD17, BUD13, BUD23, BUD31, BYSL, C1D, C2CD2, CA7, CABIN1, CACHD1, CACUL1, CAD, CADM2, CALML3, CAMK1, CAMKMT, CAND1, CAP1, CAPS, CARHSP1, CASK, CASP9, CBFB, CBLN2, CBS, CCAR1, CCDC112, CCDC137, CCDC138, CCDC14, CCDC146, CCDC15, CCDC17, CCDC174, CCDC191, CCDC47, CCDC90B, CCDC93, CCNB1IP1, CCNB2, CCNDBP1, CCNL1, CCT2, CCT8, CD2BP2, CD63, CDC16, CDC20, CDC25B, CDC37, CDC40, CDC7, CDH2, CDK5RAP3, CDKAL1, CDKN1C, CEBPG, CEBPZ, CEL, CEP170B, CERK, CES5A, CETN3, CFAP43, CHCHD1, CHCHD3, CHCHD4, CHERP, CHFR, CHID1, CHMP1A, CHN1, CIAO1, CIAPIN1, CIMIP2B, CLASP1, CLASRP, CLCA1, CLCC1, CLEC12B, CLINT1, CLIP1, CLIP4, CLN5, CLN6, CLNS1A, CLPB, CLPTM1, CMSS1, CNDP2, CNKSR3, CNN3, CNOT1, CNPY2, CNTRL, CNTROB, COA8, COG2, COG3, COG6, COG7, COG8, COL12A1, COL4A1, COL6A5, COL6A6, COMMD1, COMMD3, COMMD9, COPS5, COQ10B, COQ3, COQ4, COQ6, COQ7, COQ8B, COX15, COX16, COX6B1, CP, CPE, CPNE8, CPSF3, CPTP, CPVL, CRB2, CREB1, CREB3L2, CRIPT, CRYAB, CRYZ, CS, CSK, CSKMT, CSNK2A1, CSNK2B, CTAG2, CTBS, CTH, CTIF, CTR9, CTSB, CTSC, CTSF, CTSV, CTSZ, CTU2, CUL2, CUL4B, CWC22, CWC25, CWF19L2, CWH43, CYB561D2, CYB5A, CYB5R5, CYBA, CYCS, CYP17A1, CYP26A1, CYP27B1, CYP3A4, DALRD3, DBH, DCAF11, DCAF4, DCAF7, DCLRE1A, DCN, DCP2, DCTD, DCTN3, DCTN6, DCXR, DDA1, DDB1, DDC, DDI2, DDO, DDRGK1, DDX10, DDX19A, DDX20, DDX21, DDX24, DDX27, DDX31, DDX39B, DDX46, DDX49, DDX52, DDX54, DDX56, DECR2, DEDD, DEF8, DEK, DENND10, DENND6A, DERL1, DERL2, DHCR7, DHODH, DHX15, DHX16, DHX34, DHX37, DHX38, DIS3L, DISP3, DIXDC1, DLAT, DLGAP4, DMTF1, DNA2, DNAAF19, DNAAF3, DNAH10, DNAH2, DNAJB11, DNAJC1, DNAJC11, DNAJC13, DNAJC17, DNAJC2, DNAJC21, DNAJC24, DNAJC3, DNAJC4, DNAJC8, DNAL1, DNASE2, DNASE2B, DNPEP, DNTTIP2, DOCK10, DOHH, DPAGT1, DPH1, DPH2, DPH6, DPH7, DPP3, DPP8, DRAM2, DTYMK, DUOX1, DUS3L, DYNC1LI2, DYNC2I2, DYNC2LI1, EAF1, ECH1, ECPAS, EEF1G, EEFSEC, EEPD1, EGFR, EHD1, EHHADH, EIF2AK1, EIF2B1, EIF2B3, EIF2B4, EIF2B5, EIF2D, EIF3A, EIF3B, EIF3D, EIF3E, EIF3G, EIF3I, EIF3J, EIF3K, EIF3L, EIF3M, EIF4A1, EIF4E, EIF4E2, EIF5, EIPR1, ELOVL7, ELP2, ELP4, ELP5, EMC10, EMC3, EMC4, EMC6, EMG1, EMILIN2, ENOX2, ENPP6, ENTPD1, ENTR1, EPN2, ERBB2, ERGIC2, ERGIC3, ERLIN2, ERP44, ETF1, ETFDH, EWSR1, EXD3, EXOC3, EXOC4, EXOC8, EXOG, EXOSC1, EXOSC10, EXOSC5, EXOSC8, EXOSC9, EXT2, EZH1, F13A1, F2, FAAH, FAAH2, FABP7, FADS1, FADS6, FAF2, FAH, FAIM2, FAM177A1, FAM185A, FAM204A, FAM32A, FANCB, FAR2, FARSB, FAU, FBP2, FBXL17, FBXL18, FBXW2, FBXW8, FCER2, FDPS, FDXACB1, FEN1, FGFR1OP2, FIP1L1, FKBP2, FKBP4, FLI1, FLOT2, FLRT1, FLVCR2, FMO5, FNBP4, FNTA, FOCAD, FOXH1, FPGT, FRA10AC1, FTSJ1, FUBP1, FUCA1, FUCA2, FUNDC1, FUOM, FYRD1, FZD10, FZR1, GADD45B, GALK2, GALNS, GAN, GANC, GAPDH, GAR1, GATB, GCC1, GCDH, GCLM, GDAP1, GEMIN6, GET4, GFER, GFPT1, GFUS, GGH, GGNBP2, GGPS1, GIGYF2, GINS2, GK5, GLB1, GLDC, GLO1, GLRX3, GLS2, GLUD1, GLYCTK, GMCL1, GMFB, GMPR2, GNAT3, GNL1, GNL3, GNPTG, GOLGA2, GOLGA7B, GOT1, GPATCH1, GPATCH3, GPATCH4, GPBP1L1, GPKOW, GPN1, GPN3, GPR135, GPT, GPT2, GPX2, GPX7, GRHPR, GRN, GRPEL1, GRWD1, GSAP, GSTA4, GSTCD, GSTM4, GSTO1, GTF2H1, GTF3C1, GTF3C2, GTPBP4, GTPBP6, GUF1, HACE1, HACL2, HARS1, HAUS3, HAUS4, HBS1L, HCRTR2, HDAC8, HDHD2, HEATR3, HEATR5B, HEBP2, HEPH, HERPUD1, HEXB, HEXD, HGD, HGH1, HHIPL1, HIBCH, HIF1AN, HINT2, HIP1, HM13, HMCN1, HMG20A, HMGB2, HMGCLL1, HMGCS1, HNRNPD, HNRNPH3, HNRNPK, HNRNPUL1, HP1BP3, HPCAL1, HPGDS, HPRT1, HSD11B2, HSD17B14, HSD17B4, HSD3B7, HSDL1, HSF2BP, HSP90AA1, HSP90B1, HSPA4, HSPA9, HSPD1, HSPE1, HSPG2, HTATSF1, HUS1B, HVCN1, HYOU1, IAH1, ICMT, IDH2, IDS, IFT38, IFT56, IFT57, IFT74, IFT80, IFT81, IGBP1, IGHMBP2, IGL, IKZF2, IKZF5, IL16, ILF2, IMMP1L, IMMT, IMPACT, ING5, INO80B, INSIG2, INTS10, INTS14, INTS4, INTS6, INTS8, INTS9, IP6K1, IPO7, IPO9, IRAG2, IRAK4, IRF4, IRGC, ISG20L2, ISOC1, ISOC2, IST1, ITGA8, ITGB1, ITGB1BP1, ITIH4, ITPA, KANK3, KANSL2, KAT5, KAT7, KATNA1, KAZN, KBTBD8, KCTD6, KDM8, KHDRBS3, KIAA0232, KIF23, KIF27, KIF5B, KIF6, KIFBP, KITLG, KLF5, KLHDC8A, KLHL11, KLHL36, KLHL8, KPNA2, KPNB1, KPTN, KRI1, KRTCAP2, LACC1, LACTB, LAMP1, LAMTOR1, LAMTOR2, LANCL1, LAP3, LARP1, LARP7, LARS2, LAS1L, LCMT2, LDLR, LENG1, LENG9, LFNG, LGALS8, LGMN, LIMA1, LIMK2, LIN37, LIN52, LMBRD1, LMF1, LONP2, LRRC45, LRRC58, LRRC66, LRRCC1, LSG1, LSM12, LTA4H, LTN1, LUC7L, LUC7L3, LYPLAL1, LYSET, LYST, LZTR1, MAB21L3, MACROD1, MACROH2A2, MAD2L1, MAEA, MAF1, MAGOH, MAK16, MAMDC4, MAN1B1, MAN2B1, MANF, MAP2K1, MAP3K9, MAPDA, MAPK11, MAPK15, MAPKAP1, MARCHF7, MARS2, MATN1, MAX, MB21D2, MBD5, MBIP, MBOAT7, MBTPS2, MCC, MCCC2, MCM3, MCM4, MCM7, MCRS1, MDC1, MDM2, MDN1, MECR, MED15, MED17, MED19, MED22, MED27, MED28, MED29, MEGF9, MELK, MELTF, MEMO1, MEST, METAP1, METTL13, METTL16, METTL21A, METTL25B, METTL27, METTL2A, METTL9, MFF, MGAT4C, MGMT, MGST3, MIB2, MIDN, MIMS2, MINDY3, MIOS, MIOX, MIS18A, MKI67, MKX, MLH1, MLST8, MLXIP, MMAB, MMP1, MMS19, MMUT, MOCS2, MON2, MORC2, MORN1, MOSPD1, MPEG1, MPHOSPH10, MPPE1, MPRIP, MRC2, MRE11, MRGBP, MRPL1, MRPL10, MRPL12, MRPL15, MRPL19, MRPL2, MRPL20, MRPL21, MRPL22, MRPL24, MRPL3, MRPL30, MRPL37, MRPL4, MRPL41, MRPL43, MRPL45, MRPL46, MRPL49, MRPL51, MRPL55, MRPL9, MRPS10, MRPS11, MRPS16, MRPS18A, MRPS23, MRPS28, MRPS33, MRPS34, MRPS6, MRTO4, MSH2, MSL1, MSL2, MTAP, MTERF4, MTHFD1, MTMR14, MTO1, MVK, MVP, MYC, MYH9, MYO18A, MYSM1, NAA35, NAA38, NABP1, NACC2, NAGLU, NAMPT, NAP1L1, NAPEPLD, NAPG, NAT10, NCAPD2, NCAPH, NCBP1, NCBP2, NCDN, NCEH1, NCSTN, NDUFAF5, NDUFB2, NDUFV1, NDUFV2, NDUFV3, NEDD1, NEDD4L, NEURL4, NFE2L1, NFIC, NFKBIL1, NFXL1, NFYA, NFYB, NHLRC4, NID2, NIF3L1, NIFK, NINJ2, NINL, NIP7, NISCH, NKAP, NKX2-5, NLE1, NME1, NMT1, NOAZFP, NOB1, NOC2L, NOC4L, NOL11, NOL12, NOL8, NOL9, NOP2, NOP58, NOP9, NOTCH2, NOTCH3, NOTO, NOX4, NPC2, NPDC1, NPEPPS, NPHP1, NPRL2, NR1H4, NR2C2AP, NRCAM, NRXN3, NSD3, NSFL1C, NSRP1, NSUN2, NSUN5, NSUN6, NT5DC1, NTMT1, NUBP1, NUDC, NUDCD1, NUDT2, NUDT8, NUP107, NUP133, NUP155, NUP205, NUP35, NUP54, NUP62CL, NUP88, NUP98, NUS1, NUTF2, NXF1, OAF, OAS2, OGFOD2, OGT, OIT3, OPA1, OPA3, ORAI2, ORC1, ORC5, OSBPL10, OSBPL9, OSR2, OSTF1, OSTM1, OXCT1, P2RX4, P4HA2, P4HB, P4HTM, PA2G4, PABPN1, PACRG, PAFAH1B1, PAH, PAICS, PAK1, PAN2, PAOX, PARL, PARP9, PAXBP1, PBX3, PCCA, PCDH9, PCID2, PCSK2, PCYOX1L, PDCD11, PDCD2L, PDCD7, PDE6D, PDHB, PDIA3, PDIA4, PDIA5, PDK4, PDLIM1, PDP1, PDSS1, PDSS2, PEF1, PELP1, PEMT, PES1, PEX14, PFAS, PFDN2, PFDN4, PFDN5, PGD, PGGT1B, PGM1, PGM2, PGP, PGS1, PHAX, PHF14, PHKB, PHYH, PICK1, PIGC, PIGS, PIGU, PIGX, PIK3C3, PIK3R4, PINX1, PIP4P2, PIR, PITRM1, PLA2G12A, PLA2G1B, PLA2G4A, PLAA, PLBD2, PLD2, PLGRKT, PLIN2, PLSCR1, PLXNA1, PLXNA4, PNLDC1, POC1B, POFUT2, POGLUT1, POLA1, POLD2, POLD3, POLK, POLR1C, POLR1E, POLR2A, POLR2B, POLR2C, POLR2M, POLR3A, POLR3C, POLR3D, POLR3E, POLRMT, POMGNT2, POR, PPAN, PPIB, PPIF, PPIG, PPIL4, PPOX, PPP1CB, PPP1R10, PPP1R12A, PPP4R3A, PPP6C, PPWD1, PRCC, PRDX4, PREP, PRKAA2, PRKACB, PRKCSH, PRKG1, PRMT3, PRMT6, PRMT9, PRPF3, PRPF6, PRPS2, PRR5L, PRRC1, PRRC2A, PRSS3, PSAT1, PSENEN, PSMA1, PSMA2, PSMA8, PSMB2, PSMB4, PSMB5, PSMB7, PSMC3, PSMD1, PSMD11, PSMD2, PSMD5, PSMD8, PSME4, PSMF1, PSMG1, PSPH, PTCD3, PTGS2, PTK2, PTPN23, PTPRA, PTPRG, PTPRH, PTRH1, PTTG1IP, PUS1, PUS10, PUS7, PWP1, PWP2, PYROXD1, PYROXD2, QRSL1, QTMAN, RAB10, RAB11A, RAB20, RAB22A, RAB24, RAB2A, RAB3GAP1, RAB3GAP2, RAB4A, RAB9B, RABIF, RAC1, RAD51C, RAD51D, RAD54L, RAE1, RALBP1, RALGAPA1, RALGAPB, RALGPS1, RANGAP1, RANGRF, RAPGEF1, RARS2, RB1, RBBP6, RBBP9, RBCK1, RBFA, RBM15, RBM27, RBM28, RBM34, RBM39, RBM48, RBM8A, RBMXL3, RBPJ, RCCD1, REEP5, RET, RETSAT, REV3L, REXO4, RFC4, RFK, RGN, RGS3, RHBDF1, RHOQ, RICTOR, RIDA, RIF1, RINT1, RIOK2, RIOK3, RIPK1, RNASEH2B, RND3, RNF10, RNF113A, RNF13, RNF144B, RNF181, RNF20, RNF31, RNGTT, RNLS, RNMT, RNPC3, ROR2, RPAIN, RPAP2, RPAP3, RPF1, RPGR, RPL10, RPL11, RPL12, RPL13, RPL13A, RPL14, RPL17, RPL18, RPL19, RPL21, RPL23A, RPL24, RPL26, RPL27A, RPL28, RPL31, RPL32, RPL34, RPL35A, RPL36, RPL36A, RPL4, RPL5, RPL6, RPL7A, RPL8, RPL9, RPLP1, RPLP2, RPP40, RPS10, RPS11, RPS12, RPS16, RPS18, RPS2, RPS20, RPS25, RPS26, RPS27A, RPS3, RPS3A, RPS7, RPS8, RPSA, RPTOR, RRAS2, RRM2, RRN3, RRP12, RRP15, RRP36, RRP7A, RRS1, RSL1D1, RSL24D1, RSRC1, RTEL1, RTKN2, RUVBL2, RWDD3, SACM1L, SACS, SAE1, SAFB, SAMD1, SAMD9L, SAMHD1, SAP18, SAP30, SART3, SBDS, SBNO1, SCD, SCFD1, SCP2, SCUBE2, SCYL1, SDAD1, SDC1, SDCBP, SDHA, SDHC, SDHD, SDR42E1, SEC11A, SEC23IP, SEC62, SECISBP2L, SEH1L, SELENON, SERAC1, SERBP1, SERGEF, SERPINI1, SET, SETD3, SETX, SF3A1, SF3A3, SF3B2, SFMBT1, SFPQ, SFSWAP, SFT2D1, SFXN1, SGTA, SH3RF3, SH3YL1, SHC1, SHMT2, SHPK, SHTN1, SIAE, SIAH1, SIL1, SIRT2, SIRT6, SIX1, SKA1, SKAP2, SKIC2, SKIC3, SLBP, SLC10A7, SLC12A9, SLC16A13, SLC1A1, SLC22A15, SLC22A5, SLC25A14, SLC25A38, SLC25A40, SLC25A46, SLC26A2, SLC26A5, SLC27A4, SLC30A5, SLC30A6, SLC34A1, SLC35D3, SLC39A1, SLC39A14, SLC46A1, SLC4A3, SLC5A7, SLC67A1, SLC6A9, SLC7A11, SLC7A6OS, SLC7A9, SLC9B2, SLCO2B1, SLFN5, SLFNL1, SLU7, SLX1A, SLX4, SMARCA2, SMARCA5, SMC5, SMG1, SMG9, SMUG1, SMYD3, SNAPC1, SNAPC4, SND1, SNF8, SNRNP40, SNRPA1, SNRPC, SNRPD2, SNRPD3, SNRPF, SNUPN, SNW1, SNX16, SNX9, SORL1, SOS1, SOX2, SOX9, SPAG9, SPG21, SPIDR, SPNS3, SPPL2B, SRD5A1, SRD5A3, SREK1, SRFBP1, SRP19, SRP54, SRP72, SRPK2, SRR, SRRD, SRRT, SRSF7, SSR4, SSRP1, STAB1, STARD7, STIL, STING1, STIP1, STMN2, STOML2, STRIP1, STRN3, STX18, STX1A, STX7, SUCLG2, SUFU, SUGT1, SULT1B1, SULT1C3, SUOX, SUPT7L, SURF2, SURF4, SURF6, SWAP70, SYT1, TAF10, TAF12, TAF2, TAF6L, TAF7, TAF8, TANC2, TANGO6, TARBP1, TARDBP, TASP1, TAT, TATDN1, TBC1D13, TBC1D22A, TBC1D23, TBC1D2B, TBC1D31, TBC1D7, TBC1D9, TBCD, TBCE, TBCEL, TBL2, TBL3, TCF25, TCHP, TCP1, TDP2, TDRD3, TENT4B, TEPSIN, TERF1, TET3, TEX9, TFB1M, TFE3, TFPI, TGFBI, THAP4, THBS2, THOC2, THOC5, THOC6, THOC7, THUMPD1, THUMPD3, TIGD3, TIMELESS, TIMM22, TIMM50, TIMM8A, TIMP3, TIPARP, TK1, TK2, TLL1, TLNRD1, TLR6, TM2D3, TM6SF1, TM7SF3, TM9SF1, TM9SF4, TMA16, TMBIM4, TMBIM6, TMC5, TMC7, TMED3, TMED9, TMEM192, TMEM203, TMEM209, TMEM237, TMEM254, TMEM43, TMEM79, TMEM87A, TMF1, TMOD2, TMPO, TMPPE, TMPRSS2, TMX3, TNFRSF19, TNFRSF4, TNFSF10, TNIP2, TNNT3, TNRC18, TOE1, TOGARAM1, TOLLIP, TOP2B, TPP2, TPR, TPRG1L, TRAF2, TRAP1, TRAPPC10, TRAPPC4, TRAPPC5, TRAPPC8, TRIM13, TRIM56, TRIP13, TRIP4, TRIT1, TRMT1, TRMT11, TRMT2A, TRMT44, TRMU, TRPA1, TSC1, TSEN2, TSFM, TSG101, TSLIG1, TSN, TSNAX, TSPAN2, TSPAN6, TSR1, TTC1, TTC12, TTC17, TTC21B, TTC28, TTC29, TTC36, TTC4, TTC6, TTLL7, TTN, TTR, TUBA1A, TUBGCP2, TUBGCP3, TUSC2, TVP23A, TXNDC12, TXNRD2, TYMS, TYW2, TYW3, U2AF1, U2AF2, U2SURP, UBA3, UBA52, UBA6, UBAC1, UBAP1, UBAP2L, UBB, UBC, UBE2C, UBE2D1, UBE2G1, UBE2J1, UBE2Z, UBE4B, UBFD1, UBIAD1, UBL4A, UBL7, UBLCP1, UBQLN4, UBTD2, UBXN1, UBXN11, UFL1, UFSP2, UGGT2, UHRF1, UHRF2, UNC45A, UPF2, UPF3A, UQCC2, UQCRB, URI1, USE1, USH2A, USP14, USP25, USP38, USP47, USP8, USPL1, UTP11, UTP14A, UTP23, UTP25, UTP6, VAMP5, VASH1, VCP, VGLL4, VIPAS39, VKORC1, VMO1, VPS11, VPS16, VPS25, VPS28, VPS33B, VPS37A, VPS4A, VPS50, VTA1, WAC, WASHC3, WDR13, WDR25, WDR27, WDR3, WDR46, WDR48, WDR6, WDR70, WDR74, WDR75, WHR1, WIPF1, WNK3, WRAP53, WRN, WSB1, WTAP, WWOX, WWP1, XBP1, XPNPEP1, XPO4, XRCC3, YEATS2, YEATS4, YIF1B, YJU2, YJU2B, YLPM1, YOD1, YTHDC1, YTHDC2, YY1, ZAP70, ZBTB40, ZC3H12B, ZC3H18, ZC3HC1, ZCCHC8, ZCCHC9, ZCRB1, ZDHHC14, ZDHHC2, ZFAND5, ZFYVE9, ZMAT2, ZMYM2, ZNF207, ZNF277, ZNF335, ZNF341, ZNF407, ZNF511, ZNF593, ZNF622, ZNF804A, ZNG1A, ZNHIT2, ZNHIT6, ZNRD2, ZRSR2, ZW10, ZZZ3

Column: Table4.xlsx-B_RH_vs_Control_3_genes-Gene_id
Genes (566): ABHD15, ABHD3, ABI3BP, ABR, ACAA1, ACAD8, ACADL, ACO2, ADAMTS16, ADPRM, AGTRAP, AHCY, AIF1, AIMP2, AKT1, ALB, ALDH1A2, ALDH2, ALKBH2, AMN, ANAPC1, ANKMY2, ANKRA2, ANKRD28, ANKRD54, ANKRD61, ANXA7, AP1AR, APOOL, APP, ARG1, ARHGAP21, ARL2BP, ARMC3, ARRDC3, ASCC2, ASPG, ASTE1, ATAD1, ATAD2, ATF3, ATF5, ATP6V0C, ATP6V1A, AXIN1, BAZ1A, BBS10, BBS5, BCAS3, BCKDHA, BCL2L1, BCOR, BEND3, BIRC2, BIRC3, BLOC1S5, BNIP3, BRD3, BRMS1L, BRSK1, BTBD9, BUD13, BYSL, CA7, CAMK1, CAPS, CAPSL, CASP9, CAT, CBFB, CBX6, CCDC157, CCDC171, CCDC62, CCNB1IP1, CCNB2, CCND3, CCT5, CDC123, CDC25B, CDK5RAP3, CDKN1C, CEBPG, CEP112, CERK, CHCHD3, CHCHD4, CHD1, CHMP1B, CHN1, CLCN3, CMTR2, CNN3, CNPY2, COASY, COG2, COG6, COL12A1, COL1A2, COL4A1, COPS5, COX16, COX5B, CP, CPE, CREB1, CREBL2, CRTAC1, CRYAB, CS, CSKMT, CSRP1, CSTF3, CTCF, CTH, CTR9, CTSB, CTSC, CTSO, CUTC, CWC22, CYCS, CYP17A1, CYP26A1, CYP2R1, DCAF17, DCAF8, DDC, DDX21, DECR2, DELE1, DHPS, DHX15, DHX37, DNAJB4, DNAL1, DNASE2B, DPH1, DPM1, DPY30, DTWD1, DUOX1, DUSP3, DUSP4, DUSP6, DYNC2I2, EEA1, EEFSEC, EEPD1, EGLN1, EHD1, EIF2A, EIF2B2, EIF4E2, EIF4G2, EIF5, ELL2, ELOVL7, EMG1, ENOX2, EPC2, EPN2, ERCC6L2, ERICH6B, ESRRG, ESS2, ETF1, ETFA, EWSR1, EXOC4, F2, FAAH2, FAM177A1, FAM193A, FAM32A, FBXL15, FBXO4, FBXO8, FCER2, FHDC1, FLI1, FLNC, FNTA, FRA10AC1, FRAS1, FSD2, FST, FUT8, FYRD1, FZD10, FZR1, GADD45A, GADD45B, GAN, GEN1, GFUS, GGNBP2, GIGYF2, GK5, GLRX2, GLUD1, GOT1, GOT2, GPATCH1, GPATCH4, GPT2, GRHPR, GRPEL1, GTF3C5, GTPBP6, HADHA, HARS1, HCRTR2, HDDC3, HEBP2, HERC4, HERPUD1, HGD, HGF, HIF1AN, HMGB2, HMGCS1, HNF4A, HNRNPD, HNRNPK, HOGA1, HPSE, HS3ST5, HSP90B1, HSPA4, HSPB1, HSPE1, HTATIP2, ICE2, IDH2, IFT122, IFT43, IFT57, IFT74, IFT80, IGDCC4, IMP4, INSIG2, INTS6, INTS7, IP6K1, IPO7, IPO9, ITGB1BP1, ITIH4, JUN, KANK3, KAT5, KDM5A, KHDRBS3, KIF6, KITLG, KLF10, KLF12, KLF5, KLHL13, KLHL36, KRR1, LACC1, LAMTOR1, LDHD, LDLR, LFNG, LGMN, LIPA, LRBA, LSM1, LUC7L, LZTR1, MACROD1, MAMDC4, MAP1LC3C, MATN1, MATN2, MB21D2, MBD5, MCAT, MCC, MDH1, MDH2, MED15, MED16, MED26, MED27, MED29, MED7, MED8, MEST, METAP1, METTL25, MGAT4C, MIDN, MIIP, MINDY3, MINDY4, MKX, MLF1, MME, MMS19, MOCS2, MON2, MORC2, MORN1, MOSPD2, MOXD1, MRE11, MRPL20, MRPL46, MTG2, MTHFD1, MVB12B, MYC, MYD88, MYH9, NAA35, NAALAD2, NACC2, NAPG, NCOA4, NDUFA9, NDUFB3, NDUFS3, NEDD4L, NFIC, NFKBIL1, NIP7, NNMT, NOTCH3, NPC2, NPEPPS, NR0B2, NR2F2, NRF1, NTAQ1, NTMT1, NUCLEOLIN, NUDT15, NUDT6, NUP188, NUP205, NUP58, NUP62CL, NVL, OAF, OIT3, OPA1, OPA3, OTUD5, PAH, PAM, PAPSS2, PAXBP1, PCCB, PCSK2, PDRG1, PDSS2, PELO, PELP1, PEX14, PFAS, PFDN4, PGAP1, PHAX, PHYH, PI4KB, PIGV, PIK3R4, PIKFYVE, PIM1, PLA2G15, PLA2G7, PLBD2, PLCXD2, PLPP3, POFUT2, POLD2, POLR2B, POLR3GL, POMP, POR, PPIB, PPIF, PPP1CB, PPP1R10, PPWD1, PRCC, PRCP, PRDM9, PRKCSH, PRKG1, PSAT1, PSMB4, PSMB7, PSMD2, PSMD9, PSME3IP1, PSMG1, PSTPIP1, PTGS2, PUS1, PUS10, RAB21, RAB3GAP2, RAB5A, RAB6B, RAB9B, RANBP1, RBCK1, RBM28, RBM39, RBMXL3, RCCD1, RCOR1, RFK, RGN, RHOG, RIDA, RIGI, RNASEH2A, RNASET2, RND3, RNF32, RNF39, RNPS1, RPAIN, RPF2, RPRD1B, RPUSD4, RRS1, RWDD2B, SAA1, SAMD1, SAMD9, SBDS, SCD, SDAD1, SDC1, SDR42E1, SEC22B, SEC23A, SECISBP2L, SELENON, SERGEF, SESN1, SIPA1L2, SLC10A7, SLC18B1, SLC22A5, SLC25A14, SLC25A40, SLC26A2, SLC34A1, SLC37A4, SLC39A14, SLC5A7, SLC5A8, SLC7A6OS, SLC7A9, SMAD2, SMPD1, SMUG1, SMYD5, SNAPC4, SND1, SNRPD2, SNW1, SNX9, SPATA13, SPG11, SPG21, SPPL2A, SRD5A1, SRFBP1, SRP54, SRP72, SRRT, STING1, STIP1, STOM, STRIP1, STRN3, STX18, SULT1C3, SUMF2, SVEP1, TAF13, TAF5L, TAF6L, TANC2, TBL2, TCTN1, TEPSIN, TFE3, THAP4, THOC5, THOC6, TIMP4, TLR9, TM2D3, TMEM203, TMEM214, TNFRSF19, TNNT3, TOP1, TPM1, TRIM25, TRIM32, TSC1, TSEN2, TSFM, TSPAN2, TTC17, TTC8, TTR, TUBA1A, TUBGCP6, TXNDC15, TYW3, U2SURP, UBA6, UBE2N, UBL7, UBLCP1, UBR5, UFD1, UNC119, UQCC1, UQCC2, UQCRC1, USH2A, USP3, USP30, UTP25, VMO1, VPS11, VPS25, VWA1, VWA5A, WARS2, WASHC5, WDR3, WDR46, WDR70, WDR77, WDR93, XBP1, XRN1, YAF2, YLPM1, YTHDC2, YTHDF1, YY1, ZBBX, ZBTB40, ZFAND2B, ZFAND5, ZNF532, ZNF598, ZXDA, ZZEF1, ZZZ3
